Paper: PMC5002926
Source: Rummagene, which extracts columns of genes from supplementary tables. Genes are given as human symbols even where the study used another organism, and not in the table's order.

Column: BochtlerMCS001123.nxml--Gene
Caption: program for advanced-stage cancer across all histologies, which identified a FLT3-TKD mutation (p.D835Y, c.2503G>T) (**Table 1**)  Somatic mutations in CSF-derived leukemic cells identified by whole-exome sequencingARHGEF2RARRES1PCDHA7PRUNE2PAPPANELL1FLT3NEK5HIF1AJPH3COL5A3RBBP9DOCK11ZDHHC2MYCTNFAIP2AP3S2
Genes (17): AP3S2 ARHGEF2 COL5A3 DOCK11 FLT3 HIF1A JPH3 MYC NEK5 NELL1 PAPPA PCDHA7 PRUNE2 RARRES1 RBBP9 TNFAIP2 ZDHHC2
